Paper: PMC6887487
Source: Rummagene, which extracts columns of genes from supplementary tables. Genes are given as human symbols even where the study used another organism, and not in the table's order.

Column: elife-51212-supp1.xlsx-Used-Protein_name
Caption: vectensis; Fa – Ficedula albicollis; Cj – Callithrix jacchus; Ab – Arcobacter butzleri. See **Supplementary file 1**  TRP channel structures used in the structural alignment of the pore domain.All TRP channel structures included in the alignment are listed, indicating the PDB ID, the name of the channel, the DOI for the manuscripts where each structure is described, and the name of the species from which the proteins were cloned
Genes (18): TRPM2 TRPV6 TRPM7 TRPC3 MCOLN3 TRPC6 PKD1 PKD2 TRPM8 TRPA1 TRPM4 MCOLN1 TRPV4 TRPV5 TRPV1 TRPV2 TRPV3 TRPC4
